Paper: PMC5522128
Gene lists read by software from the paper's tables and supplementary files (Rummagene). Names were converted to human gene symbols, whatever the organism studied; row order is not kept.

Column: oncotarget-08-43068-s002.docx-0-Gene_chr_locus
Caption: Bonferroni's correction, 100 SNPs were significantly (P < 1.19 × 10−6) associated with hypertension (**Supplementary Table 1**)
Genes (39): AS3MT IGSF9B MOB3C HECTD4 CFAP298 PRAMEF12 NAA25 CAT HLA-B DUS2 PSORS1C2 RNF39 DCLRE1C CCHCR1 BRAP ACAD10 NPFFR2 NT5C2 RNF213 TMOD4 COL6A5 ADGRL3 PTCH2 CYP17A1 PSORS1C1 MARCHF1 MUC17 CCDC63 CNNM2 PLCB2 ALDH2 CDSN COL6A3 CXCL8 C6orf15 OR4F6 ATXN2 ZNF77 VPS33B

Column: oncotarget-08-43068.nxml--Gene
Caption: significantly (P < 1.19 × 10−6) associated with systolic (Table 1) or diastolic (Table **2**)  The eight single nucleotide polymorphisms (SNPs) significantly (P < 1.19 × 10−6) associated with diastolic blood pressure by the exome-wide association studyALDH2ACAD10BRAPHECTD4ATXN2NAA25
Genes (6): ATXN2 NAA25 ALDH2 HECTD4 ACAD10 BRAP
